Gene lists read by software from the paper's tables and supplementary files (Rummagene). Names were converted to human gene symbols, whatever the organism studied; row order is not kept.

Genes (213): ABL1, ACAP1, ACSF3, ADAM30, ADGRA1, ADGRB1, ADORA2A, AFAP1, ANKMY1, ANKRD44, APLP2, ARTN, ATG16L2, AUTS2, B4GALNT1, BEGAIN, BHMT, BIRC7, BLVRA, BMP7, C11orf52, CACNA2D2, CACNB2, CACNG6, CAMK2A, CAPN8, CARHSP1, CATSPER4, CBFA2T3, CCDC102A, CCDC158, CCDC180, CCDC88C, CCNI2, CDH20, CDH23, CDK6, CDX1, CHLSN, CHRNB1, CHRND, CHRNG, CMYA5, CNRIP1, CNTN1, COL5A1, CPLX1, CPN1, CREB5, CRIPTO, CRISPLD2, CRYL1, CXXC5, DDO, DLG4, DNAH1, DNALI1, DNHD1, DOK3, DPPA5, DUSP29, EBF4, EFS, EID3, EIF2AK4, ENPEP, ESRP2, FAM110A, FAM110D, FAM131A, FAM184B, FBXO41, FGF23, FLT3, FOXE3, FZD7, GALE, GATA3, GIMAP4, GJB6, GPR25, GRM4, H1-1, H3C6, HLA-E, HLA-G, HOOK2, HOXB3, HOXB7, IHO1, IL17REL, IL23A, INPP5F, INSL3, IRAG1, IRX2, ISG15, ISG20, ITGA3, KCNAB3, KCNQ1, KLHL31, KRT12, KRTCAP3, LDHC, LMAN2, LRMDA, LRP5, LRRN4, LTK, MACF1, MEX3D, MFAP4, MFSD6L, MRGPRF, MYO1F, MYO1G, NANOS2, NES, NEURL1B, NEURL3, NFIX, NHSL3, NR2F1, NRAP, NRXN2, NSD1, NSUN7, NTN1, OR4N5, OTOP3, PALM, PARVG, PCDHA3, PCDHB13, PCDHGA1, PCDHGA6, PCDHGA8, PCDHGB7, PDCD1, PITX1, PIWIL3, PLD3, POFUT2, POMC, PPP1R1B, PRDM16, PRKAR1B, PRMT2, PROM1, PROSER2, PRRT1, PRSS36, PRSS41, PSCA, PSTPIP2, PTDSS2, PXDNL, RANBP3L, RBM47, RIN3, RIPOR2, RNF144A, RNF39, RPA2, RPTOR, RUFY1, SACK1A, SCN4A, SELENOP, SGCZ, SLC12A4, SLC25A2, SLC25A42, SLC45A4, SLC51A, SLC52A3, SPATS2, SPSB4, SRD5A2, SYNGAP1, TACSTD2, TBX1, TBX4, TCF7L2, TDRP, TEAD4, TENT5A, TESMIN, TP73, TPO, TRADD, TRAF3, TRIM15, TRIM2, TRIM61, TRPC3, TRPM4, UCN, USP35, VARS1, VIPR2, VWCE, VWF, WIPF3, WNT6, WT1, XRCC3, ZAP70, ZCCHC14, ZNF274, ZNF518B, ZNF578
Column: MOL2-12-814-s010.xlsx-HyperM_DMR_CP-CML_CD34_CD15--Gene
Caption: hypomethylated differentially methylated regions (DMRs) of up to 2.3Kbp in size, respectively (Figs 2C, **S3**)  Table S3. (XLSX): List of DMRs identified in CP‐CML CD34+CD15− and CP‐CML CD34−CD15+ cells, according their methylation status  Click here for additional data file

Genes (452): ABLIM1, ABR, ACKR1, ACRBP, ACSBG1, ACY3, ADCY4, ADGRA1, ADH1C, AFF1, AGAP1, AHRR, AHSP, AKAP8L, AKIRIN1, ALAS1, AMOTL1, ANGPT2, ANK1, ANKRD23, ANKRD34A, ARHGEF10, ARID3A, ARL4A, ARMH1, ART4, ARTN, ASAP2, ATG4D, ATL1, ATOH8, AVIL, AZU1, B4GALNT3, BAG6, BAIAP2, BCAR1, BCAT1, BCL11B, BCL2, BHLHE40, BICD2, BIK, BLOC1S2, BRD4, BTBD18, BUD31, BZW1, C11orf91, C14orf93, C1QTNF6, C1S, C1orf174, C1orf54, C2, C5AR2, C6orf47, CA5A, CACFD1, CACNA1H, CAMK1D, CARD6, CASTOR2, CC2D2A, CCDC149, CCDC185, CCDC3, CCL25, CCND3, CCNH, CCR2, CCR6, CD63, CD68, CD7, CDH26, CDHR3, CDSN, CELSR1, CEND1, CEP85L, CFAP46, CFAP73, CFD, CHD1L, CHID1, CHLSN, CHRM2, CHRM5, CHRNA6, CHST12, CHSY1, CISD3, CISH, CLEC10A, CLEC16A, CLIP2, CLUL1, CMTM5, CNDP2, CNOT12, COL14A1, COL18A1, COL23A1, COL4A2, CPEB3, CPLX1, CRADD, CRIP2, CRTC1, CSTF1, CTBP2, CX3CR1, CXCL5, CXCR2, DDO, DECR2, DEGS2, DENND3, DGKA, DGLUCY, DHX16, DIP2C, DLGAP2, DLK1, DMPK, DMTN, DNAH10, DNAH17, DNAI3, DOCK1, DRC8, DST, DUSP14, DUSP6, E2F5, EDARADD, EGFL8, ELL2, EPB42, EPHX1, EPS8L1, ERCC1, ERI1, ERICH1, ERMAP, ESPNL, ETFBKMT, EXOC3L4, EXPH5, FADS2, FAM107A, FANCF, FBLN2, FBN1, FBRSL1, FCGR2A, FCN2, FCRL6, FKRP, FLI1, FMN1, FOXK2, FOXP1, FSTL3, GABRB3, GAK, GAL3ST3, GALNT15, GANC, GAS2, GCKR, GNAL, GNG12, GP1BA, GP5, GP6, GPSM3, GRIK1, GYPC, HDAC4, HELZ2, HGF, HID1, HIVEP3, HLA-C, HLA-DPB1, HLA-DRA, HLA-F, HMHB1, HPS4, HTR2A, HTR3A, IBTK, ICOS, IFITM1, IFT122, IFT46, IGF2BP1, IL18, IL3, IL31RA, IL5RA, INTS1, IQCE, IQSEC1, ITIH1, ITIH4, ITK, JAKMIP1, JPH3, JUP, KATNAL2, KAZALD1, KCNN3, KCTD2, KIF26A, KIF6, KLF1, KLF6, KLHDC4, KMT5B, KNDC1, LAMA1, LAMA2, LAMA4, LCP1, LEPR, LMO7, LPCAT1, LRRC4C, LTBP1, LY6G5C, LYSMD2, MAD1L1, MAFG, MAML3, MAP2K2, MBP, MCF2L, MEOX1, MFHAS1, MFSD2B, MGP, MON1A, MPIG6B, MRGPRD, MSH6, MSRB2, MTURN, MUC2, MUC21, MUC4, MYL4, MYLK4, MYOM1, MYOM2, N4BP3, NANOS1, NAV2, NCBP3, NCOA4, NCOA6, NCR1, NDE1, NDFIP1, NDUFS8, NEURL1B, NFATC1, NFE2, NFIA, NINJ2, NLRP12, NR1H3, NRM, NUBP1, NWD1, NXPE3, OBSCN, OR6M1, OSBPL6, OTUB1, OXT, PAOX, PBK, PCGF3, PDCD4, PDE6G, PDGFB, PDLIM1, PEX14, PFKFB3, PHACTR4, PHGR1, PHKG1, PHYHIP, PIK3R6, PITPNA, PITPNC1, PLEKHG4B, PLEKHG6, PMEPA1, PNLDC1, POLD4, PPFIBP2, PPIL2, PPP1R18, PPP2R2C, PRDM16, PRELID2, PRKAR1B, PRKN, PRR5L, PRTN3, PRUNE2, PSG4, PSMB8, PSMB9, PSORS1C1, PTGFRN, PTH2R, PTPRN2, PTPRR, PYGM, RAB11FIP1, RAB21, RAD52, RADIL, RAI1, RAMP1, RARB, RASIP1, RASSF1, RASSF5, RASSF9, RBFOX3, RBMS1, RGS12, RHAG, RHOU, RIN1, RNF216, RPS6, RSAD2, RTN3, RTN4RL1, RUNX3, S100P, SCAP, SCD, SCIMP, SEMA4B, SERINC2, SETD4, SGK1, SH3PXD2A, SHANK2, SHC2, SHROOM3, SKAP1, SKI, SLAMF1, SLC12A7, SLC14A1, SLC26A1, SLC27A3, SLC35C1, SLC37A1, SLC38A10, SLC39A4, SLC3A2, SLC43A2, SLC45A4, SLC47A1, SLC52A3, SLC66A1, SLC7A8, SMG5, SNX25, SOCS2, SORCS2, SOSTDC1, SPATA33, SPATS1, SPON2, SRRM3, STAT3, STK24, STX2, SUSD4, SVOPL, SYNGAP1, SYNJ2, SYNPO2L, TACR2, TAP2, TBATA, TBC1D16, TBCD, TESC, TFB2M, TFDP1, TIMP2, TMEM131, TMEM216, TMEM63C, TNFRSF4, TNFRSF6B, TNFRSF9, TNS3, TNXB, TOLLIP, TPPP, TPRG1, TRAK1, TRAPPC9, TREX1, TRIM15, TRIM40, TRIM69, TRPV4, TSPO2, TTBK1, TTC7B, TUBB, TXNDC2, UBASH3A, UTS2, VARS1, VKORC1L1, VSIR, WDR27, WDR45B, WDR49, WDR81, WHAMM, ZBTB12, ZC3H12D, ZDHHC14, ZEB2, ZFAT, ZFHX3, ZFP57, ZFPM1, ZFR2, ZFYVE21, ZHX2, ZMIZ2, ZNF20, ZNF423, ZNF425, ZNF862
Column: MOL2-12-814-s010.xlsx-HypoM_DMR_CP-CML_CD34_CD15--Gene

Genes (217): ABAT, ABL1, ACAP1, ACSF3, ADAM30, ADGRB1, AIM2, ANK1, ANKMY1, ANKRD44, APLP2, ARTN, ASRGL1, ATG16L2, B4GALNT1, BCL6B, BEGAIN, BIRC7, C11orf52, C20orf96, CACNA1B, CACNA1C, CACNB2, CAMTA1, CARHSP1, CARS1, CASKIN1, CCDC180, CCKBR, CCNI2, CDH20, CDH23, CDK6, CFAP44, CHRNB1, CHRND, CHRNG, CMYA5, CNDP2, COPRS, CPLX1, CREB5, CRHBP, CRISP2, CRISPLD2, CRYL1, CXXC5, DAXX, DDR1, DLG4, DNALI1, DNHD1, DOK3, DUSP29, EBF1, ECHDC2, EFS, EIF2AK4, ENPEP, ERN2, ESRP2, EVI5L, FAM110A, FAM110D, FAM131A, FAM171A2, FAM184B, FBXO41, FGF7, FOXI2, FOXK1, FZD5, FZD7, GABBR1, GALE, GAS7, GCC1, GDF2, GFRA4, GIMAP4, GJB6, GRM4, GUCA1A, H3C6, HLA-G, HOOK2, HOXB3, HOXB7, HTRA1, HYAL1, ICAM2, ICAM5, IGDCC3, IGF1R, IGFBP2, INPP5F, INSL3, IRAG1, ISG15, ISG20, KIR2DL4, KLHL31, KRT12, KRT9, KRTCAP3, LEP, LINGO3, LPCAT2, LRMDA, LRP5, LRRC73, LTK, LYPD3, MED12L, MFSD6L, MOV10L1, MRGPRF, MS4A6A, MVB12B, MYO1G, NANOS2, NES, NEURL1B, NEURL3, NFIX, NR2F1, NR4A2, NRAP, NRXN2, NTN1, NUP210L, OR11A1, OR4N5, OTOP3, P2RX7, PACSIN1, PALM, PCDHA2, PCDHA3, PCDHB13, PCDHB3, PCDHGA11, PCDHGA12, PCDHGA2, PCDHGA6, PCDHGB7, PCYT1A, PIWIL3, PLD3, POFUT2, PRDM16, PRKAR1B, PROM1, PRSS36, PSKH2, PSMB8, PSTPIP2, RBM47, REM1, RHOJ, RIN3, RIPOR2, RPTOR, RRAD, SACK1A, SEMA4B, SH3YL1, SLC17A8, SLC25A2, SLC25A42, SLC44A2, SLC45A4, SLC51A, SLC52A3, SLC67A1, SPATS2, SPON2, SPSB4, SYNGAP1, SYTL1, TBX1, TBX4, TCF7L2, TEAD4, TFDP1, TGFBI, TK1, TLCD5, TM4SF19, TMEM225B, TP73, TPO, TRABD2B, TRADD, TRAPPC9, TRIM15, TRIM2, TRPC3, TRPM2, TRPM4, TSNARE1, TTC22, UCN, UPP1, USP35, VARS1, VMP1, VWCE, VWF, WNT6, WT1, XRCC3, ZAP70, ZCCHC14, ZNF274, ZNF518B, ZNF578
Column: MOL2-12-814-s010.xlsx-HyperM_DMR_CP-CML_CD34-_CD15-Gene

Genes (172): ACAD8, ACSBG1, ADGRA1, ADM5, AMOTL1, ANGPT2, ARRB2, ARTN, BAG6, BCL11B, BRD1, CAMK1D, CARD14, CARD6, CC2D2A, CCL5, CCND3, CCR6, CDSN, CEND1, CEP85L, CHD3, CHRM2, CHRNA6, CHST15, CISH, CLEC16A, COL14A1, COL18A1, COL4A2, CPLX1, CPNE2, CRADD, CRIP2, CTSC, DDO, DECR2, DERA, DGKA, DGKD, DGLUCY, DIP2C, DLGAP2, DRC8, DUSP6, ELL2, ERI1, ESPNL, FANCF, FBN1, FBRSL1, FLI1, FMN1, FREM1, FSTL3, GABRB3, GALNT15, GAS2, GET1, GLRX2, GNAL, GP1BA, GP6, GPSM3, GRIK1, HCN2, HELZ2, HID1, HIVEP3, HOXC4, HSPA4L, HTR2A, IBTK, ICOS, IGF2BP1, IL18, INPP5A, IQCE, ITIH1, ITK, JARID2, JPH3, KCNE1, KIAA1549L, KIF21B, KIF6, KNDC1, LFNG, LMO7, LPCAT1, MAFG, MAP2K2, MCF2L, MEAK7, MEOX1, MFHAS1, MGP, MPIG6B, MRGPRD, MUC2, MUC4, NAV2, NEURL1B, NINJ2, NLRP12, NWD1, OXT, PAOX, PCGF3, PDE4D, PEX14, PFKFB3, PHKG1, PNLDC1, PPP1R18, PPP2R2C, PRELID2, PRKAR1B, PRKN, PSMB9, PTH2R, RAB11FIP1, RAMP1, RASIP1, RBMS1, RGMA, RP1L1, RPTOR, RUNX3, SCHIP1, SERINC2, SETD4, SHANK2, SHC2, SKAP1, SKI, SLC35C1, SLC38A10, SLC45A4, SLC52A3, SLC7A8, SLC9A1, SMYD4, SNX25, SORCS2, SOSTDC1, SPATA33, SPPL2B, SRRM3, STAT3, STX2, SUSD1, TAP2, TBATA, TBC1D16, TFB2M, TIMP4, TMEM131, TNXB, TPPP, TRAK1, TRIM15, TRIM21, TTC7B, TTYH3, UBASH3A, ZBTB12, ZFHX3, ZFR2, ZHX2, ZNF20, ZNF423
Column: MOL2-12-814-s010.xlsx-HypoM_DMR_CP-CML_CD34-_CD15-Gene

Genes (64): ACAP1, ANKMY1, CACNB2, CCDC180, CCDC88C, CNRIP1, CREB5, DDX43, DMGDH, DNALI1, DOK3, DPM2, EID3, FAM110A, FAM131A, FAM217A, FLT3, GALE, GATA3, HOXB3, IFT140, INPP5F, INSL3, ISG20, KCNAB3, KRTCAP3, LDHC, MACF1, MFAP4, NFIX, NHSL3, NSD1, NSUN7, P2RX5, PALM, PARVG, POFUT2, POMC, PRKAR1B, PROM1, PROSER2, PRRT1, RBM47, RIN3, RIPOR2, RPA2, RUFY1, SELENOP, SLC12A4, SYNGAP1, TESMIN, TMEM204, TP53INP1, TRADD, TRIM2, TRIM59, UCN, UNKL, USP35, ZAP70, ZCCHC14, ZKSCAN4, ZNF518B, ZNF577
Column: MOL2-12-814-s012.xlsx-HyperM_exp_sup_1_FPKM-ABL1
Caption: could be aberrantly repressed in CP‐CML CD34+CD15− cells (red dots in Fig. 4; Table **S5**)  Table S5. (XLSX): List of candidate genes to aberrant repression upon DNA hypermethylation, or to aberrant expression following DNA hypomethylation in CP‐CML CD34+CD15− cells  Click here for additional data file

Genes (106): ACKR1, ADH1C, ADM5, AHSP, ALOX12B, ART4, ARTN, BCAR1, BTBD18, C11orf91, C1S, C2, C6orf47, CASTOR2, CC2D2A, CCDC185, CCL25, CCR2, CCR6, CDHR2, CDSN, CFAP73, CHRM2, CHRM5, CHRNA6, CLEC10A, CXCL5, DLK1, DNAI3, EPB42, ESPNL, EXOC3L4, EXPH5, FCN2, FCRL6, FMN1, GAL3ST3, GALNT15, GAS2, GCKR, GNG12, GP5, GP6, HMHB1, HTR2A, HTR3A, ICOS, IL3, IL31RA, ITIH1, KAZALD1, KCNN3, KCTD19, KIF6, LAMA2, LAMA4, LRRC4C, MEOX1, MGP, MRGPRD, NCR1, NLRP12, NWD1, OR6M1, OSBPL6, OXT, PBK, PHGR1, PHKG1, PKD2L2, PPAN-P2RY11, PRAME, PRKN, PSG4, PSORS1C1, RADIL, RASSF9, RHAG, RHOU, RIN1, S100P, SACK1A, SCIMP, SEPTIN4, SHANK2, SHROOM3, SLAMF1, SLC35F3, SLC52A3, SOSTDC1, SPATS1, SYNPO2L, TACR2, TBATA, TMEM63C, TNFRSF6B, TNFRSF9, TNXB, TRIM15, TRIM40, TRPV4, TSKU, TSPO2, TXNDC2, UBASH3A, UBXN10
Column: MOL2-12-814-s012.xlsx-HypoM_exp_inf_1_FPKM-AC003090_1

Genes (32): ABAT, ABL1, CCDC185, CCR6, CFAP44, CMYA5, CRISP2, EGFL8, GP6, HIVEP3, INPP5F, KRTCAP3, MFSD6L, MPIG6B, NFIX, OXT, PAOX, PCDHGA11, PHKG1, PRRT1, PSKH2, RIPOR2, SOSTDC1, TAP2, TNXB, TRIM15, UBASH3A, VARS1, VKORC1L1, WNT6, WT1, ZNF274
Column: MOL2-12-814-s011.docx-0-Gene
Caption: affected probes, we defined 33 highly affected genomic areas in CP‐CML CD34+CD15− cells (Table **S4**)  Table S4. Hotspots of DNA methylation alteration in CP‐CML cells. Genomic positions are according to hg19  Click here for additional data file

Paper: PMC5983208
